Source: Rummagene, which extracts columns of genes from supplementary tables. Genes are given as human symbols even where the study used another organism, and not in the table's order.

Genes (28): AGR2 AREG BGN CD19 CD2 CLU COL4A1 CRYAB CTSG CXCR4 EPCAM FCGBP HBB HPGDS IL16 IL33R IL7R ITGB8 ITK KLRK1 KRT17 LCN2 LEF1 NOTCH3 NRXN3 P2RX5 REG1A SPP1
Column: media-1.pdf-0-PanCK_CD45-_CD3-_1Percentage_of_total_cells_in_CosMx_CLEC14AADGRL4_RAMP3_MS4A1

Paper: PMC11838289
